Paper: PMC11068580
Source: Rummagene, which extracts columns of genes from supplementary tables. Genes are given as human symbols even where the study used another organism, and not in the table's order.

Column: 13045_2024_1553_MOESM1_ESM.pdf-0-ENSEMBL; 13045_2024_1553_MOESM1_ESM.pdf-0-SYMBOL
Genes (29): AK4, ARHGEF17, ARSA, C1orf198, CTSF, D2HGDH, DLG5, DUSP6, FCHO2, GRAMD1B, GUCY1B1, HBG2, ITM2C, NRXN2, OSCAR, PLXDC2, PWWP2B, RHD, RHOU, RPS28, RPS4Y1, RTL6, SLC12A7, TANC1, TBC1D16, TLR6, TNFRSF10A, TRABD2A, ZNF347

Column: 13045_2024_1553_MOESM1_ESM.pdf-1-ENSEMBL
Genes (34): ACTR3C, ALDH2, ANKRD9, BEX4, BRMS1L, CD6, CD8A, CDKN2C, CISH, CYB561, EIF4E3, ELANE, ENPP4, EREG, ETV5, FARP1, IL18, MAST4, MMRN1, MOK, NPIPB12, PDZD2, PITPNM2, POMGNT2, RGPD1, RHOBTB1, SCAND1, SMN2, SPRY3, SPTLC2, ST3GAL5, TENT4B, USP13, ZNF726

Column: 13045_2024_1553_MOESM1_ESM.pdf-1-SYMBOL
Genes (34): ACTR3C, ALDH2, ANKRD9, BEX4, BRMS1L, CD6, CD8A, CDKN2C, CISH, CYB561, EIF4E3, ELANE, ENPP4, EREG, ETV5, FARP1, IL18, MAST4, MMRN1, MOK, NPIPB12, PDZD2, PITPNM2, POMGNT2, RGPD1, RHOBTB1, SCAND1, SMN1, SPRY3, SPTLC2, ST3GAL5, TENT4B, USP13, ZNF726

Column: 13045_2024_1553_MOESM1_ESM.pdf-2-ENSEMBL; 13045_2024_1553_MOESM1_ESM.pdf-2-SYMBOL
Genes (24): ADAMTS6, CD300A, CD34, COL18A1, CTDSPL, CYP4V2, DENND5B, DNAJC15, EMP1, FZD1, GOLGA8A, LAMA5, MEGF9, PROM1, PRR11, RBM38, SH3PXD2A, SIRAL2, SPATA6, UBE2E3, VWF, XRRA1, YBX3, ZNF711

Column: 13045_2024_1553_MOESM1_ESM.pdf-3-ENSEMBL; 13045_2024_1553_MOESM1_ESM.pdf-3-SYMBOL
Genes (33): ACACB, BCL11B, C1R, CD300A, CD34, CPSF1, CRY1, CTSG, DDAH2, EREG, F2R, FAAH, FAM124B, GYPA, HDC, HPSE, LACC1, LTB4R2, MTCL1, MYC, NRIP3, PATJ, PRR5L, PRR7, PRTN3, RGS12, RUFY3, SCRN1, SERPING1, SIGLEC14, TFB1M, TNFRSF10D, TPSB2

Column: 13045_2024_1553_MOESM1_ESM.pdf-4-ENSEMBL; 13045_2024_1553_MOESM1_ESM.pdf-4-SYMBOL
Genes (30): AGAP9, AHR, ATP6V0C, CCDC71L, CDCP1, COMMD3, DENND6B, DLG5, EXOC6B, FHL1, FSTL3, GCLM, H2BC4, HBG2, IFIT5, IGF2R, LBH, MBD6, OTUB2, PDLIM2, PIM1, PITPNC1, PLEKHG4, PURA, RASA4, RHOBTB1, RTL6, SH3BP5, XAF1, XRRA1

Column: 13045_2024_1553_MOESM1_ESM.pdf-5-ENSEMBL
Genes (9): BEX4, CD300A, CD34, DLG5, EREG, HBG2, RHOBTB1, RTL6, XRRA1

Column: 13045_2024_1553_MOESM1_ESM.pdf-5-SYMBOL
Genes (10): BEX4, CD300A, CD34, DLG5, EREG, HBG2, PTGDR, RHOBTB1, RTL6, XRRA1

Column: 13045_2024_1553_MOESM1_ESM.pdf-9-Present
Genes (5): ASXL1, BCOR, RUNX1, SRSF2, TP53
